Gene lists read by software from the paper's tables and supplementary files (Rummagene). Names were converted to human gene symbols, whatever the organism studied; row order is not kept.

Genes (92): ERBB3, IGF2, MMP2, TP53, APP, IFNG, ACHE, HSF1, FOS, TBK1, IGFBP3, TIMP1, MMP9, THBD, NFKBIA, PIK3CG, CEBPA, FGF10, IL2, GSTM1, MAPK7, HSP90AA1, NCF1, SELE, IL6ST, BCL2, FOSL2, AGT, SRD5A2, SERPINE1, PIM1, TNF, CREB1, SPP1, STAT3, CXCL8, MMP3, BBC3, IL1B, IL4, IL1A, VCAM1, TLR4, MAPK8, SOAT1, MUC5AC, MYC, PTEN, VIM, ALOX5, MDM2, PRSS1, CCL2, SIRT1, FGFR1, JUND, MAPK1, JUN, HAS2, HSPB1, MAPK14, ERBB2, EDN1, CCND1, SP1, FOXO1, NFE2L2, CD163, MMP14, PDGFRB, AKT1, HSPA5, SOD1, HIF1A, MMP1, CDKN1A, CTNNB1, ALB, F2, FAS, RELA, CAV1, CXCL11, PTGS2, CXCL10, EGR1, MET, PPARG, PLAU, IL6, TGFB1, MMP7
Column: 13020_2023_769_MOESM4_ESM.docx-3-Gene_symbol
Caption: is ultrafine powder. Then we made a decoction of GHSPT with a concentration of 6**4**  Additional file 4: Table S1. Identified significant differenced expression proteinsof the lung in the pulmonary fibrosis mice. TableS2. The potential activecomponents and ADME parameters of Ginseng honeysucklesuperfinepowdered tea. TableS3. The potential activeingredients and related targets of Ginseng honeysuckle superfinepowderedtea against pulmonary fibrosis. TableS4. The possible targets of Ginseng honeysuckle superfine powdered tea against pulmonaryfibrosis. TableS5. Serum migrant compounds and related targets of Ginseng honeysuckle superfinepowdered tea against pulmonaryfibrosis. Table S6. Pathway enrichment analysis of differential expressionproteins of the lungin the pulmonary fibrosis mice. Table S7. Pathway enrichment analysis of differential expressionproteins of the lung in the pulmonary fibrosis mice as reversed by Ginsenghoneysuckle superfine powdered tea. Table S8. Pathway enrichment analysis ofGinseng honeysuckle superfine powdered tea and pulmonaryfibrosis co-targeted genes. Figure S1. PCA plots for the proteomics of mice lung tissues. Figure S2. Metabolomic investigation of mice blood samples. (GH group, n=6;PF group, n=6)

Paper: PMC10207824
